Paper: PMC5601680
Gene lists read by software from the paper's tables and supplementary files (Rummagene). Names were converted to human gene symbols, whatever the organism studied; row order is not kept.

Column: oncotarget-08-58625-s002.docx-0-Protein_name
Caption: 143B and U2OS cells were used for assessment of functional changes (Figure 5B & **Supplementary Table 2**)
Genes (39): ADORA3 COL10A1 PPP2CA BRK1 YAP1 POU5F1 MT2A HBA1 PITRM1 EPPK1 FGFR1 CHUK RPS6KA3 PTK2 H3C15 FGF1 LIMK2 RABGEF1 RBPJ LGMN CAV1 ABI2 MAPK14 CFL1 STK4 LAMA1 KRT10 RAC1 AKT1 LONP2 EGFR WASF2 NMD3 PRAME MAPK8 REXO4 NAT14 PTPN12 MAP2K1
